Paper: PMC12340748
Gene lists read by software from the paper's tables and supplementary files (Rummagene). Names were converted to human gene symbols, whatever the organism studied; row order is not kept.

Column: PHAR-45-476.nxml-TABLE_2-Gene_s
Genes (10): BHLHE22 CACNB4 CFAP46 CHD2 FDFT1 KIF16B PRB1 PREX2 RBMS3 ROBO1

Column: PHAR-45-476-s001.pdf-3-Gene
Genes (27): CHD2 CSMD1 DLGAP1 DPP6 DUSP15 EIF6 FRMD4A GALNT18 GLI3 GPC5 HDDC2 INKA2 KLHDC9 LAMB1 LRRTM4 LSAMP MAGI2 NPAS3 PDZD2 PTPRD RAP1A RAP1GAP2 RBFOX1 SACK1C SVIL TSHZ2 WWOX
